Paper: PMC3406591
Gene lists read by software from the paper's tables and supplementary files (Rummagene). Names were converted to human gene symbols, whatever the organism studied; row order is not kept.

Column: cddis201292x3.xls-Sheet1-Unnamed_4
Caption: Click here for additional data file
Genes (103): ACP2 ACTL8 ADAM18 ADGRB1 ADGRB3 ADRB3 AGBL1 AGFG2 AKT1 ARL3 ASIC2 ATL2 ATP2A2 ATP5F1D BCL2 BCL2L1 BRD1 CADPS CAMK2B CCDC88C CD4 CD7 CDH4 CDH7 CDH8 CDKN2A CELF4 CHD2 CHST3 CKS1B CNTN5 COL7A1 CSMD3 CSTB CTF1 CTNNA2 CTRL CYLC2 DAD1 DBN1 DENR DPEP1 FAM50B FAM53B FANCF FMNL1 FMOD FRG1 GABRD GBE1 GDI2 GP2 GRID2 GRIK3 GRIN2B GSPT1 GTF2I H1-4 IDH2 IKBKB JUND KYAT1 LIMA1 MANEA MEGF6 METTL4 MGAT4C MKRN1 MYO10 NCAM2 NFKBIA NRXN1 NUCLEOLIN OPCML OR12D2 OR1D2 OR4C3 OR4K5 OR4N4 PCDH17 PCDH7 PCYT1A PDCD1 PDE10A PIK3CD PIWIL1 PLIN2 POTEH PRPF18 RAD51B RPIA SNTG2 SORCS3 SOX1 SPINT1 SRSF1 TAF13 TMEM121 TOMM20 TP53TG3 UGT2B4 ZFP36L2 ZNF804A

Column: cddis201292x3.xls-Sheet1-Unnamed_5
Caption: Click here for additional data file
Genes (86): AAMP ABCA3 ABRAXAS2 ACTB AP2A2 ARC ARHGEF16 ARPC3 ARVCF BRF1 BTG2 C6orf118 CD27 CDC25B CDH19 CDK4 CDKN2B CEBPB CELSR3 CERS5 CLSTN1 CRK CSNK1D CYP17A1 DDB2 DENND2A EEF1A2 EFNA1 EIF4EBP1 ELL ENDOG EYS F12 FANCA FGFR3 FLOT2 FRMD4A FZD10 GAS2 GNB1 GPX4 H1-0 H1-6 HAUS6 HCAR3 HIP1 HNRNPLL ID1 IGSF21 IL15RA KIAA1328 LCAT LTBP3 MAN2C1 NMT1 OGDH OR11A1 OR11H1 OR3A1 OR4K1 OR4M2 OR4S1 PDXK PHKG2 POLB PSMA6 PTMA PXDC1 RBM34 RCC1 REG3A SEMA4B SERPING1 SMC2 SNN SPACA3 SPOCK2 SSTR5 STAG3 TFRC THADA TMEM18 UGT2B7 UMOD VEZF1 WDR47

Column: cddis201292x3.xls-Sheet1-Unnamed_6
Caption: Click here for additional data file
Genes (75): ACSM5 ACTR1A ANKRD16 ARID4B ATP6V0C BCL7C BEND7 CACNA1H CCT8L2 CD151 CENPB CHD4 CHMP1A CIB1 COMT CTNNBIP1 CYC1 CYP27B1 DENND4C DPF2 EFNA3 EYA3 FASN GALM GDF15 GRK6 H2AC8 HEXIM1 HIP1R IFT81 JAG2 KCNQ2 LETM1 LHPP LITAF MICU1 MPI MRPS23 MYBPC3 MYO1C NDUFA3 NELL1 NEU4 NMUR1 OIP5 OR2H1 OR3A2 OR4K15 OR4X1 PEX10 PFKFB4 PILRB PMS2 POLR2E POLR2F PPIA PRDM16 PRORP PSKH1 PTPN1 REG1A RIMBP2 RPL23A RRP1 SET SLC11A1 SLC20A2 SLC37A3 SLC43A1 STAR TMEM167B TPX2 TSNARE1 UBXN7 UGT2B10

Column: cddis201292x3.xls-Sheet1-Unnamed_7
Caption: Click here for additional data file
Genes (69): ACBD4 ACSM2A ACTRT2 ASCC1 ASH2L B3GNT7 CCNF CDC42EP2 CUEDC1 DMPK DRD4 EEF1AKMT2 EFNA4 ELAPOR1 FAM216A FBH1 FGR FKBP8 GAPDH GPT H2AC7 HM13 KNTC1 METTL1 MSLN MTA1 NGRN NUDCD3 OR1A1 OR4A47 OR4N2 OR5V1 PILRA PNKD PRKAR2A PRKCG PRKCZ PSMB10 PSMC3 PTK6 PTPN9 RAB19 RAC1 RANBP1 REG1B RNF24 RNF4 RPL13 RRP1B RSL1D1 RTF1 SDF2 SERPINF1 SETD1A SLC17A6 SLC25A33 SLC34A1 SOX10 SPTAN1 STK11 SUFU TM4SF19 TMEM132D UBE2L6 UBE2V1 UGT2B15 UTS2R VDAC3 XKR3

Column: cddis201292x3.xls-Sheet1-Unnamed_8
Caption: Click here for additional data file
Genes (60): ABCA7 ABCB9 ANO5 BAG4 CACNG8 CLCN7 CLP1 CNNM2 COX4I2 COX5A CTDSP1 DCAKD DDIT4 DKK4 DMWD FOXK2 FSCN1 GALR3 GNB3 GPN3 GRINA H2BC5 HRAS IFI6 LSM4 LZIC NDUFAF1 NPC1L1 NSD2 OR12D3 OR1D4 OR4C45 OR4K2 PDILT PDLIM7 PITPNA POR RAPSN REG3G RIPOR3 RNF40 SHC1 SIVA1 SKI SLC12A4 SOX8 SPEF1 SPG7 SRMS SUPT6H TRMT2A TSPAN31 UGT2B17 UQCRC1 ZC3H7A ZCWPW1 ZDHHC19 ZER1 ZNF710 ZNRD2

Column: cddis201292x3.xls-Sheet1-Unnamed_9
Caption: Click here for additional data file
Genes (57): ACSM2B ADAM15 ADISSP AIMP2 ANAPC7 CACNG7 CDK10 DDX56 DNAJB12 ECI1 FAM89B FOSB GNG13 GPR3 HCAR1 HFE HSF1 IRF7 ISYNA1 LAG3 MAS1L NELFA NUSAP1 NUTF2 OR1D5 PACS2 PEDS1 PICK1 PKN3 PLCD3 PLPBP POTEG RER1 RFC2 RGS14 RNF168 SBNO2 SCAMP2 SECTM1 SERPINF2 SHISA5 SMIM19 SPI1 SRCAP SVIP TEX44 TMBIM1 TMEM201 TPD52L2 TRAF4 TRAPPC14 TSFM TXNDC11 UGT2B11 WBP1L ZDHHC5 ZDHHC8

Column: cddis201292x3.xls-Sheet1-Unnamed_10
Caption: Click here for additional data file
Genes (52): ADGRA2 ANAPC16 ANKRD13A AP5S1 ARHGAP45 ARL6IP4 AS3MT BLTP2 CACNG6 CATIP CCL24 CHTF18 CTDSP2 CYTH3 DGCR8 DLL4 DNASE1L2 EDC4 GIPR GPR132 H2AC6 IP6K2 LMAN2 LTBR MADD MEPCE NADK OR11H12 OR14J1 OR1G1 PEDS1-UBE2V1 PGPEP1 PMVK POLA2 POLR2L PPP1R8 SLBP SLC16A3 SLC51A SNUPN SPATA32 SPOUT1 TIMM10 TMPRSS11E TNFRSF6B TONSL TRIOBP TTLL13 VPS9D1 YWHAE ZMIZ2 ZNF629

Column: cddis201292x3.xls-Sheet1-Unnamed_11
Caption: Click here for additional data file
Genes (45): ARFRP1 AVIL CBARP CDCA4 CIAO3 CLIP2 CPNE7 DUS2 E4F1 ERAL1 FAM193A FBXL19 FBXO45 GCAT GPR4 H2AZ2 HEXIM2 INO80 IQCN KDELR2 LSM1 MAVS MORN1 NARF NCKIPSD NLRP12 NR1H3 OR10C1 OR4Q3 PITPNM2 PLEC PRELID1 PSMD13 PTAFR PVRIG RAP1GAP2 RTN4R SCARF1 SCYL1 SIN3A SLC68A1 TBC1D13 TMX2 UGT2B28 ZBTB7B

Column: cddis201292x3.xls-Sheet1-Unnamed_12
Caption: Click here for additional data file
Genes (42): BRF2 BTBD6 CELF1 CFAP74 DDX28 DDX41 DGAT1 DYNLT2B EIF2AK1 FAM222B FOXA3 FRMD8 GAL3ST4 GFER GMEB2 LAT2 LENEP LMF1 LRRC25 MYADM OGFOD2 OR1A2 OR4M1 OS9 PANK2 PPP1R14D PRPF8 PTMS RNH1 RPA2 SLC16A8 SLC26A6 SMTNL1 TACC3 TANGO2 TMED4 TRIM8 UGT2A3 ULK3 WDR45B ZDHHC12 ZNF276

Column: cddis201292x3.xls-Sheet1-Unnamed_13
Caption: Click here for additional data file
Genes (37): AHNAK2 CALML6 DNAJC17 DUS1L DYNC2I2 EEF1AKMT3 EIF3L GPAA1 GTF2IRD1 HAGH HSPA12B MXD4 NOVA2 ORAI3 OSCAR PACSIN3 PHF12 RAB11FIP1 RAB24 RPLP2 RPP25 RPUSD1 SFXN2 SLC50A1 SLC9A1 SMCO1 SPATA2L SSBP4 STMN3 THAP11 TIGD3 TSC22D4 UCN2 VAMP1 VPS37B YPEL4 YTHDC1

Column: cddis201292x3.xls-Sheet1-Unnamed_14
Caption: Click here for additional data file
Genes (32): BAIAP2L2 BORCS7 CCDC62 CCL26 CLBA1 COMMD4 CSTPP1 CYBC1 DPEP2 FAAP20 FOXH1 GOT1L1 IGFALS MED19 MLF2 PBXIP1 PPP1R35 RAB34 RILP RNF216 RTEL1 RTN2 SCT SLC25A45 SPATA33 TAF12 TMEM89 TMPRSS11E VPS18 VSTM1 WDR53 ZFYVE28

Column: cddis201292x3.xls-Sheet1-Unnamed_15
Caption: Click here for additional data file
Genes (25): AGAP2 ARFGAP2 C1QTNF8 C22orf23 CHAC1 DPEP3 FBXL18 FLAD1 GPC2 H3C4 HAUS3 HCAR2 IMP3 LIME1 NCAPD2 NDUFB10 NR0B2 NRROS NSD1 PLD4 RECQL4 SNRPD2 TALDO1 TLCD1 TMEM52

Column: cddis201292x3.xls-Sheet1-Unnamed_16
Caption: Click here for additional data file
Genes (24): CCDC57 CENPT CFAP74 DOK3 FCN3 H4C4 LRRC14 MICALL1 NME3 NUDT14 NYAP1 P3H3 PRMT2IP PYGO2 RHBDD2 SEZ6 SLC39A13 SMYD4 TMEM129 TSPAN4 UCKL1 USP42 VASP ZFYVE19

Column: cddis201292x3.xls-Sheet1-Unnamed_17
Caption: Click here for additional data file
Genes (21): ANKRD54 BOP1 CEP170B DCST2 EXD1 FAM219B FAM53A H4C3 HEXD IFFO1 MAP3K6 NRN1L NTHL1 PROCA1 PRR7 RASSF7 RCC1L SLC2A4RG SLC43A2 SYMPK TNRC18

Column: cddis201292x3.xls-Sheet1-Unnamed_18
Caption: Click here for additional data file
Genes (16): ASPNAT DCST1 DHRS13 FBXL6 GPR162 GTF2IRD2 H4C5 IFITM1 MXD3 NTN3 PGLYRP1 PPCDC RHOV THEMIS2 WDR81 ZNF512B

Column: cddis201292x3.xls-Sheet1-Unnamed_19
Caption: Click here for additional data file
Genes (12): COPS7A DAGLB FBXO46 FNDC11 IFITM3 NEIL1 NEK8 OPLAH PDPK1 PFN3 POLN WASF2

Column: cddis201292x3.xls-Sheet1-Unnamed_20
Caption: Click here for additional data file
Genes (10): CPSF1 DEAF1 EML2 GMEB1 ING4 PKD1 PPDPF RSPH10B SCAMP5 TRIM73

Column: cddis201292x3.xls-Sheet1-Unnamed_21
Caption: Click here for additional data file
Genes (10): DNAJC5 GTF2IRD2B IFITM2 IRF2BP1 MRPL51 NUDC OCM RPL3L SNX33 ZFTRAF1

Column: cddis201292x3.xls-Sheet1-Unnamed_22
Caption: Click here for additional data file
Genes (7): DNAJC8 PKP3 QPCTL RPS2 TAPBPL VPS28 ZGPAT

Column: cddis201292x3.xls-Sheet1-Unnamed_23
Caption: Click here for additional data file
Genes (7): ELOB HELZ2 HGH1 LPAR5 OPA3 SIRT3 WDTC1

Column: cddis201292x3.xls-Sheet1-Unnamed_24
Caption: Click here for additional data file
Genes (8): ACRBP BET1L EXOSC4 NCF1 RSPH6A STX12 TSC2 ZBTB46

Column: cddis201292x3.xls-Sheet1-Unnamed_25
Caption: Click here for additional data file
Genes (7): AHDC1 CEND1 POM121C SAMD10 SLC39A4 UBE2I ZNF384

Column: cddis201292x3.xls-Sheet1-Unnamed_26
Caption: Click here for additional data file
Genes (7): ABHD16B CDHR5 PIANP SIX5 SLC52A2 SMPDL3B ZNF205

Column: cddis201292x3.xls-Sheet1-Unnamed_27
Caption: Click here for additional data file
Genes (5): BAIAP3 GPN2 IGFL2 PIDD1 SHARPIN

Column: cddis201292x3.xls-Sheet1-Unnamed_30
Caption: Click here for additional data file
Genes (5): IGFL3 PARP10 PKMYT1 SIGIRR XKR8

Column: cddis201292x3.xls-Sheet1-Unnamed_31
Caption: Click here for additional data file
Genes (5): GPATCH3 IGFL4 PPP1R16A RIC8A SYNGR3

Column: cddis201292x3.xls-Sheet1-Unnamed_32
Caption: Click here for additional data file
Genes (5): CCDC61 EPS8L2 IL32 KIFC2 PHACTR4
